Paper: PMC10547479
Source: Rummagene, which extracts columns of genes from supplementary tables. Genes are given as human symbols even where the study used another organism, and not in the table's order.

Column: elife-85530-fig2-data2.xlsx-SuppTable5-Figure_2-source_data_2_Signature_genes_of_SPP1_MAM_macrophages
Caption: We defined an SPP1+MAM+ transcriptomic signature comprising 158 genes (**Figure 2—source data 2**)  Signature genes of SPP1+MAM+ macrophages
Genes (156): CD109 PPP1R14B CD36 LHFPL2 MATK SCIN MYO1E ARMC9 MRAS TM4SF19 SORT1 RALA CADM1 MMP7 IL4I1 CTSK ATP6V0D2 TNS3 LRRC59 PDXK TWSG1 SCARB2 SERPINE1 LIMS1 CHST11 COXFA4L3 EVL CYP27A1 SRD5A3 ITGB1BP1 GPC4 C1orf122 TGM2 MAPK13 MREG CAPG HM13 ATP6V1H TIMP3 CD276 SPP1 FABP5 BCAP31 FN1 ATP2B4 MGLL KIAA0930 GSN HSD3B7 COL6A1 TP53I11 MMP9 SPARC RASAL2 CD52 HPCAL1 MAP4K3 MMP19 ABCC3 MTHFS SDC4 FAM20C TOMM40 MGST1 BCAT1 FERMT3 GPN3 CD164 FNIP2 CENPW SRM PCYT1A RGCC FAM20A SLC1A4 SLC29A3 NUMB CDH23 LONP1 ATP13A3 PAPSS1 RRP1 ADAM9 CALU ITGB5 FGR G6PD ACTN1 SLAMF7 TSC22D1 C1orf21 NDUFS3 CYB5A APOE ASAP1 GALM PLA2G7 UBTD1 FABP4 FBP1 FABP3 COL6A2 IL1RN ITGA5 CXXC5 APOC1 RAC2 HMG20B MITF FDX1 ASPHD1 NCEH1 SLC43A3 ARID5B NRIP3 TREM2 CD9 GLIPR2 CBLB TRPV2 MYOF TXNRD1 ALCAM CCDC88A PFKP TNFSF14 CSF1 ABHD2 SDC2 ACTR1B GEM GCLC RPS6KA1 PKM GM2A CHI3L1 ACADM NRBP1 LPL PIM3 MRTO4 GTF2H3 KCNN4 ANXA11 LSP1 CRABP2 FAIM RHOC SEMA3C PEA15 ZNF385A LRCH1 SPRY2 CNIH4 EMP1 MFSD12

Column: elife-85530-fig2-data1.xlsx-SuppTable4-Unnamed_1
Caption: SPP1+MAM+ which had further increased SPP1 expression amongst SPP1+ macrophages (Figure 2—figure supplement 1E, **Figure 2—source data 1**)  Marker genes for subclusters within SPP1+ macrophages
Genes (57): GCHFR MT-CO1 S100A9 CRIP1 TYMP MT1G FTH1 CCL20 CD68 HLA-DRA MMP7 IFITM3 HLA-DPA1 MT2A MT-CO3 IFI6 G0S2 CTSK MMP9 MT1E CXCL3 CXCL2 IL1B CHI3L1 MT-ND4 IFIT3 MT-ND4L NFKBIA IFIT1 CTSD HLA-DPB1 S100A4 S100A8 APOE CCL2 EREG CD52 CCL3 MT-ATP6 CTSL TIMP1 ISG15 MT-ND6 CCL4L2 FN1 AREG APOC1 CCL18 MT1X CXCL10 MX1 MT-ATP8 CD74 IER3 SPP1 CCL4 LY6E

Column: elife-85530-fig2-data5.xlsx-SuppTable8-Figure_2-source_data_5_Signature_genes_of_metabolic_processes_upregulated_in_SPP1_MAM_macrophages
Caption: i.e., genes that are specifically upregulated in SPP1+MAM+ are SPP1+MAM+ signature genes; n=158 genes (**Figure 2—source data 5**)  Signature genes of "metabolic processes" upregulated in SPP1+MAM+ macrophages
Genes (27): FABP3 SERPINE1 CYP27A1 FBP1 PFKP ITGB5 ATP6V1H FABP5 SDC2 FN1 SDC4 NDUFS3 MMP9 G6PD SRM ACADM LPL MGST1 CD36 APOE ITGA5 PKM GPC4 ATP6V0D2 GALM GCLC FABP4

Column: elife-85530-fig5-data1.xlsx-SuppTable10-Figure_5-source_data_1_Signature_genes_of_SPP1_MAM-_macrophages
Caption: Similarly, an SPP1+MAM- transcriptomic signature is determined using cutoffs of log2FC <–0.5 and scaled(diff.pct)<–1.96 (**Figure 5—source data 1**)  Signature genes of SPP1+MAM- macrophages
Genes (90): NAMPT PNRC1 HLA-DMA FCER1A SLC40A1 HBEGF RGS18 FOS CARD16 SLCO2B1 ARL4C CFP LILRB2 THBD IFITM2 S100A8 CDKN1A MS4A6A CLEC10A FCGR3A AIF1 PMP22 CFD CD4 IFI16 PDK4 CCL4 CXCL2 MS4A7 STING1 GPR34 GIMAP1 SIGLEC1 VCAN GAS6 IFITM3 SULT1A1 AOAH DDIT4 LYVE1 TAGAP PDE4B SAMSN1 FOLR2 FGL2 MARCKSL1 CREM FCGR2A MCL1 CD93 AREG LILRB5 MAP3K8 PID1 CSTA RHOB HLA-DQB1 FCGR2B RBP7 THBS1 CXCL3 NAIP PTGS2 IFI44L ATP2B1 NLRP3 MPEG1 CTSC ALDH1A1 CCNH HLA-DQA2 RGL1 ANKRD12 RNASE6 PHACTR1 HLA-DPB1 FOSB CEBPD NFKBIZ CASP1 IGF1 FCN1 CD300E MXD1 CPVL TXNIP C1orf162 IER3 F13A1 IL1B

Column: elife-85530-fig4-data1.xlsx-SuppTable9-Figure_4-source_data_1_Member_genes_of_regulons_listed_in_Figure_4D
Caption: associated with the SPP1+MAM+ polarisation state when all SPP1+ macrophages were considered (Figure 4D, **Figure 4—source data 1**)  Member genes of regulons listed in Figure 4D
Genes (33): S100A11 PTPRE RASAL2 FGR CSF1 CD52 KYNU MITF COXFA4L3 B2M CD63 JDP2 HEXB REL PIM3 ARID5B CBLB SPTBN1 SLC41A2 MGST1 CD9 ASAP1 LGALS3 GPC4 PPDPF SDC2 NR1H3 CD44 LPL CYP27A1 NUMB FTH1 CHI3L1

Column: elife-85530-fig4-data1.xlsx-SuppTable9-Unnamed_3
Caption: associated with the SPP1+MAM+ polarisation state when all SPP1+ macrophages were considered (Figure 4D, **Figure 4—source data 1**)  Member genes of regulons listed in Figure 4D
Genes (20): PDIA4 MMP9 PLA2G7 PPP1R14B IFI6 LSP1 SLC16A3 GSN RAC2 MNDA ITGB2 MGST1 CHI3L1 CISD1 ACTB KLF3 APOE TREM2 LPL ACTG1

Column: elife-85530-fig4-data1.xlsx-SuppTable9-Unnamed_6
Caption: associated with the SPP1+MAM+ polarisation state when all SPP1+ macrophages were considered (Figure 4D, **Figure 4—source data 1**)  Member genes of regulons listed in Figure 4D
Genes (72): PTPRJ NR1H3 NUPR1 FGR MADD ZNF438 S100A6 SDC2 TM4SF19 NUMB SPP1 TXN SLC12A6 FLNA ABCG1 GLRX PHLDA3 PDE8A MAP4K4 CEBPD MYL9 ALCAM BCL2A1 ACTN1 GCHFR PLXDC2 EMP3 ADAM10 ATP13A3 ALOX5AP MAML2 CSTB LGALS3 SPN CSF1 SAMD4A CCL2 S100A11 TNFSF14 GPC4 MSR1 GM2A MYADM MGST1 TREM1 S100A13 PPARG ITGA5 GDF15 OSBPL8 NOP10 MFHAS1 ITGB1BP1 ASAP1 CBLB SNX10 COL8A2 SEMA3C MRAS FABP3 OPTN CD52 SCD EMP1 MITF MYL6 SLC39A11 FNIP2 CAMK2D GLIPR2 CTSD S100A10

Column: elife-85530-fig2-data4.xlsx-SuppTable7-Figure_2-source_data_4_Signature_genes_of_ECM-remodeling_processes_upregulated_in_SPP1_MAM_macrophages
Caption: which we refer to as SPP1+MAM+ macrophages throughout the manuscript (Figure 2—figure supplement 1E, **Figure 2—source data 4**)  Signature genes of "ECM-remodeling processes" upregulated in SPP1+MAM+ macrophages
Genes (18): SDC2 COL6A1 SERPINE1 MMP9 CD36 MMP7 GSN MMP19 ACTN1 FN1 SPP1 COL6A2 ADAM9 SDC4 SPARC ITGB5 CTSK ITGA5
